Gene lists read by software from the paper's tables and supplementary files (Rummagene). Names were converted to human gene symbols, whatever the organism studied; row order is not kept.

Genes (10): ATP5PF, F10, F11, F12, F2, F3, F5, F7, F8, F9
Column: biomimetics-10-00388.nxml-Table_4-Function_No; biomimetics-10-00388.nxml-Table_5-Function_No

Paper: PMC12190386
